Paper: PMC12385298
Source: Rummagene, which extracts columns of genes from supplementary tables. Genes are given as human symbols even where the study used another organism, and not in the table's order.

Column: foods-14-02768.nxml-Table_1-Analyte; foods-14-02768.nxml-Table_2-Analyte
Genes (5): GLS, KIT, PSD, SELPLG, TLR1
